Source: Rummagene, which extracts columns of genes from supplementary tables. Genes are given as human symbols even where the study used another organism, and not in the table's order.

Genes (21): SP5 SPRY4 MFAP4 HS3ST3B1 S1PR3 TPM4 EID2B STRA6 PLAU MAP6 PLD6 SH3BP5 ATP2B4 EVPLL GLI3 ST3GAL1 MX1 JCAD RGS16 AMZ1 HEY1
Column: srep36111-s4.xls-mrna_6h-GeneSymbol
Caption: Supplementary Information

Genes (643): CREB3L2 MESP2 PHF11 SBK1 GSS HTR7 ADAMTS13 H2AC13 HYI CD96 NUDT10 SLC22A23 ZNF540 ZNF880 CHN2 PPM1M KIFC1 PRRT4 SH3RF1 SMPD1 ZNF787 COL9A3 MAPDA GLIPR1 CLEC3B DISC1 RTN3 RABGAP1L C2orf72 GIMAP4 SCN2B C1R RUBCN SSC5D GIMAP2 GRIP1 ATP6V0A4 CASZ1 SLC66A3 SNAP91 SBF2 BCL6 AP1S3 LCP2 SLC3A1 SHC3 KCTD12 MAZ TMEM71 TNFRSF14 LAPTM4B POU2AF1 APBB3 ARHGEF3 NMNAT1 SNX29 DMAC1 GNG2 TBCD SHISA9 TMEM106A TNFRSF4 NAAA ZNF345 CPNE2 ABLIM2 AVP DHX58 ISG20 TRAPPC2 TRAF5 SPIRE1 GPLD1 RAB15 FAM167B PLXNB1 TBC1D2 DNAH9 AHI1 FGGY SKIDA1 TTLL1 CASTOR1 GPRC5C TUBB2A GMFG TMEM181 H2AC17 CTSV HEY1 CAPRIN2 S1PR3 LLGL2 EPHX2 HEXIM2 PDE4D MMAA ZDHHC8 PIGZ CELA2A SLC37A1 CAST AMY1C TMEM158 MANBA PLPP3 HBEGF IFI27L1 MYO1G SPON1 KLHL3 TRANK1 EVPLL LY6E MXRA7 IL11RA VPS13C C19orf67 GADD45G HECTD1 SLC39A13 GRAMD1C SYNE1 CHRNA3 SP140L ZNF585A DZIP3 DPF3 FOXP1 S100A4 GAD1 CAB39L AMZ1 ADAP2 SLC7A7 TMEM132A TTC39C ASIC1 LRATD1 MAN2C1 MAMLD1 UBE4A CEMIP2 ADAM15 GIMAP1 PITPNC1 DLX1 SRGAP1 YPEL1 GOLGA8A KLF3 ATP2B4 IPCEF1 TGM5 MRC2 TSPAN14 SYNE2 PLCH1 MBD5 IL7R OSBPL7 PRKCA ANXA2 IKZF2 MROH1 ABCG4 CTH CTSH TENT5C GSG1 LY96 CFAP70 CD53 TRPV2 STRIP2 HK2 BBX AKR1C3 H1-0 COMMD3 NDRG2 PTPRD ARHGEF40 ARHGAP25 GRHL1 POMT1 STK10 ALDH6A1 PATL2 CCN5 CEP85L TNIK SHROOM2 ZNF671 VIM PLXNC1 TBX1 SLC29A1 NUDT13 LOXL3 ZDHHC4 GIMAP6 MOB3C IRX1 TMEM8B DENND2C SLC4A9 CA13 GOLM1 METTL27 OSCAR MBNL2 SERAC1 MOV10 CAPSL DENND5B STAT2 UBE2C ZC3H12D SLA IL2RB TSGA10 SH2B2 SLC16A2 SLC30A4 CCDC88B PCYOX1L LARP6 HELZ2 ZFPM1 HCLS1 HS3ST3B1 GLT1D1 DGAT1 TBX21 BAIAP2 DOCK11 DLL1 GIMAP7 MEIS1 ACSS1 PON2 RNF216 MAN1C1 AJAP1 C2orf42 CTBS CHML PGPEP1 H3C10 WDFY1 RAB30 IL10RA ZBTB20 RGPD6 TAS2R45 NICN1 ZSWIM8 ARSG STAT6 TTLL7 KLF16 PCBP4 S100A11 SAMD1 DDN ITGB5 GCC2 CHST15 GRINA NCOA1 SAT2 PTPRE SH3BP5 TLR5 ATG16L2 SAMD9L PCDHB9 GPNMB SPRY4 MAFK ARHGEF10 FOXN3 ZGPAT SLC16A5 PLXDC1 SPNS2 FXYD2 SH2D1A GLIPR2 UPP1 STK17B PDP1 BCL3 CORO2A NLRP1 NTNG2 PPEF1 MFAP4 FOXO1 SNX21 SNPH KLHL6 NPEPL1 KLHL29 SP5 YPEL3 SIDT1 GALNT6 RCBTB2 SHC4 SATB1 FBXL17 TBC1D8 TCEAL6 OLAH DMWD BCR LGALS9C CD1A ZNF211 RTN4RL1 GOLGA6A RASSF5 ARHGAP26 TPM4 IRF7 PITX1 TMEM151B OVGP1 PDE1C ARLN DNM3 JAML CATSPER2 CAPG HSPA8 TNP2 FLNB HLA-DQB1 PRUNE2 BCAR1 GAA FAM227B ERAP2 TRPC3 ZNF585B LMX1B FOXD1 LGALS9 H3C15 HHAT LIMA1 KRT1 ACVR1 SMARCA2 ZDHHC15 HYKK SLC14A1 ADAMTS17 TM4SF19 PCDHGC5 TMEM175 P2RX4 KLHDC8B LRRC1 NMRK1 AEBP1 PDXK ACBD4 KLHL42 SLIT1 SCPEP1 FAAP20 SCAMP4 SPNS3 PTEN TAS2R10 DBN1 PLD2 SPACA9 CACNA2D4 NINJ1 INPP1 EVL SLC2A11 FAM171B PPFIBP1 SEC14L1 TP53I3 ATP7A ZNF181 FLT3LG SERPINF1 CPVL FCHO2 GFOD1 TLE1 SYNGR1 NPW CYTH4 GAB3 CD8A RORB ALS2 VEGFA GPR65 HLA-DOA KCNIP3 LAT NPM3 ARG2 CCNO TMEM44 ARSA ADARB1 UBTD1 CD27 DHRS1 QTRT1 PEAK1 MST1 ZNF318 TULP4 ZNF469 ARL15 KCNMB4 CASK GLYAT CD44 SLC7A5 NBPF10 TRIM66 PPP1R16B IL36B APC2 DLX4 OSBPL3 CBY2 H2AC16 RGS16 SLC6A20 HMGA2 RNF213 CDKL5 LTB STRA6 NMB RUFY3 FBRS TEX14 SLC16A14 HECTD2 GLB1L2 MTSS1 CLCN5 ADAM23 PRKAR1B ALCAM FRMD4A DOCK4 LPAR2 JAM2 ANTKMT CAPS NDST2 IL27RA MECOM MPZL2 VMAC LONRF3 C16orf89 FCGBP NTRK3 GIMAP5 KRTAP1-3 PLEKHM3 IL4R SRP9 ETFDH QSOX1 PIK3C2B TMEM229B ARHGAP45 CA8 PRL HLA-B RILP HOMER3 SLC35E2B SERPINB1 PTGER4 CABIN1 CIMIP2A PIERCE1 RNF125 SENP7 SLC25A30 LDLRAD4 SIRT5 ARHGAP12 ID2 MFSD11 GSTA4 SPIB RGS1 C11orf65 ZNF610 THBS4 PLCB1 ICAM2 CCDC181 CCDC122 DECR1 GPCPD1 SLC41A2 ARHGAP27 CD38 TTC21A SLC6A8 CSRP2 ETV6 LHPP DRAXIN GLI3 ALDH2 GPRASP1 CCNI2 KCTD1 ANKRD37 PLAU GOLGA6L10 IL26 GOLGA6L9 PODXL OGN NXN CACNB3 RASSF2 DGKA OPLAH ARHGAP10 BCAS3 COL5A1 VGF TBX18 SLC27A1 TMEM156 ITM2C CYSRT1 JMJD7-PLA2G4B REEP2 AAK1 CYTH3 BMP10 NFATC1 SNX20 ARHGEF7 YPEL5 CCDC33 SYTL3 MVB12B AIF1 UHRF1 SYTL1 CACFD1 SIRT4 PARP14 VCL LURAP1 OR5A1 TMEM59L PLPP5 TRARG1 DUSP3 STXBP5L RIGI TOX2 HMGA1 FERMT2 FIZ1 MAPT SMIM29 TRIM7 CXorf49B BEST3 PROS1 PCYT1A FSTL1 ACAD11 B3GALT4 SUSD6 H1-5 TAPBP TMSB15B SQOR SIL1 RGS6 RDM1 PCSK5 BATF ODF2 LAMP3 PROSER3 RGPD1 PHACTR2 TAX1BP3 ZBED3 CAMSAP2 ABCC5 WIPI1 PRKCE SMARCD3 SEC31B EID2B H4C3 AMH LAX1 GFI1 IFNGR1 MICAL1 TBC1D4 GPSM1 LYRM9 METTL4 C1QTNF6 PARP10 ISM1 ZNF174 F8 CBX7 S100A2 C19orf18 AUTS2 SLC16A6 BCL9L TSPOAP1 NEIL1 MVP HSD3B7 VAMP5 TRO PGPEP1L
Column: srep36111-s4.xls-mrna_18h-GeneSymbol
Caption: Supplementary Information

Genes (242): PCBP4 CA8 SYTL1 H3C10 RGS6 LARP6 SOCS1 ALDH2 SEC31B VEGFA CTSH OGN ZNF469 SCN2B GIMAP5 CLEC3B COL9A3 SLC26A1 RGS16 FCGBP ID2 RAB15 ZCCHC24 HEY1 TEX14 S1PR4 SLC22A23 TMEM59L JAML PLAU TULP4 TMT1A LRRC1 ABAT PTHLH SQOR CHST15 MOV10 IL10RA TRAF5 TP53I13 ARHGEF10 OPLAH IL26 GLI3 MAPT DHRS1 CACFD1 CDKL5 GAD1 HMGA2 RASSF2 DPF3 SRGAP1 STRA6 DMRTC1 MVP PDE3B SLC16A6 CCNO H1-0 CAB39L ARHGAP23 TRIM66 DISC1 SAT2 GLT1D1 ADGRA2 CHRFAM7A HLA-DOA OLAH SP5 HYKK GIMAP7 CORO2A GAB3 RTN4RL1 KDM6B KCNIP3 GLYAT GIMAP4 SAMD12 SLC41A2 RBPMS2 PODXL PIGZ SLC16A14 PITPNC1 SBF2 BEST3 NUDT9 DLL1 MRC2 S1PR3 SNX21 SHC3 PPAN-P2RY11 H2BC26 WIPI1 MFAP4 PPEF1 PRRT4 QSOX1 ADAM23 PFKFB4 DENND2C KLHL42 CAMSAP2 ATP2B4 RGS1 CCNI2 SH2D1A LHFPL1 CTNNBIP1 SPRY4 NXF3 GIMAP6 HOMER3 ARHGAP10 GIMAP2 ARSG NTN1 RAB42 SMARCD3 MCCC1 CASZ1 BATF C2orf72 ZNF211 MST1 FAM167B PLEKHH3 AAK1 SLC6A8 SKIDA1 MAMLD1 GPR65 AEBP1 TMEM132A ITM2C STARD9 TLR9 APBA2 RILP GRHL1 BCL3 DOCK4 HS3ST3B1 CA9 BHLHE40 HHAT SH3BP1 SLC7A5 PIERCE1 RDH16 PLK1 GOLM1 ANTKMT RGPD1 ZIK1 TLR5 FLYWCH1 SLIT1 LST1 PRKCE TGM5 HDAC7 GADD45G GZMM ID1 RGPD5 RNFT1 SPIRE1 PATL2 DENND5B MAFK MTSS1 NIN SLC16A2 SLC7A7 REEP2 EVPLL CCT6B LY96 SAMD9L IL36B GIMAP1 PNPLA7 VPS53 PCSK5 NMB PITX1 AJAP1 APC2 ADORA2A ALDOC IL4R SYTL3 TBC1D4 TMEM88 DHX58 LAPTM4B LGALS9C MYO5C EPHB1 SLC29A1 TMCC2 NHSL3 SMPD1 LYRM9 CHRNA7 ASS1 PSORS1C1 MXRA7 PTPRD IL2RB GSTM4 TTC7B CAPSL SHROOM2 C16orf89 AHI1 PRKCA HBEGF DGKA TMEM229B ARHGAP27 TPST1 PRL IL32 GCC2 NDST2 AUTS2 CD96 TNIK EGR4 S100A11 GOLGA8A ABLIM2 PIH1D2 INPP1 IFIT5
Column: srep36111-s4.xls-mrna_30h-GeneSymbol
Caption: Supplementary Information

Genes (7): UBTF CHD1 RBBP5 ELK4 ATF3 BRD3 PML
Column: srep36111-s6.xls-TF_HIV-Unnamed_1
Caption: Supplementary Information

Genes (66): GSS PTPRD S1PR3 SLC16A14 SPNS3 HLA-DOA ICAM2 CAPRIN2 MOV10 TSPOAP1 ZDHHC4 GAA TTC7B SH3BP1 HMGA2 MRC2 IKZF2 NMNAT1 PNPLA7 SMARCD3 DMAC1 ITM2C HECTD1 GAD1 FXYD2 TTLL7 TBCD CCNI2 H3C10 AKR1C3 PDXK PITX1 KCTD12 TMEM59L ACSS1 HK2 IL4R TP53I13 SH2D1A SATB1 TMEM175 STRA6 FAAP20 SHISA9 TMEM44 FERMT2 SMPD1 ARSA TENT5C MFSD11 SLA BAIAP2 SYNGR1 PLXDC1 LIMA1 AEBP1 KLHL6 MAZ RGS16 ADAM23 ZDHHC8 ATG16L2 ADAMTS17 MICAL1 ZNF610 TEX14
Column: srep36111-s5.xls-8B_overlap_genesymbols-mrna_overlap_12h
Caption: Supplementary Information

Genes (345): HEY1 ACAD11 NDRG2 SHC3 LIMA1 PLAU PPM1M SIRT5 LST1 MECOM SENP7 ZBTB20 PTGER4 PARP14 TENT5C KIFC1 HECTD1 ARHGEF40 H2AC16 PATL2 SERPINB1 FSTL1 PIK3C2B LY6E SAMD1 PLCH1 SLC16A14 MBNL2 ARHGAP12 CACNB3 CASZ1 PLK1 YPEL5 GSS INPP1 DNAH9 DPF3 SCAMP4 APC2 MFSD11 KLHDC8B TMEM44 FERMT2 MRC2 TBC1D4 STK17B HLA-DOA TLR5 CHML CDKL5 FIZ1 NEIL1 DOCK11 VCL CAMSAP2 NICN1 MANBA SHC4 RUBCN GPNMB ETFDH NBPF10 ADAM15 ATP7A H1-5 HECTD2 ODF2 ISM1 DNM3 TBC1D8 HLA-B PODXL ZNF585B ATG16L2 ZNF181 ADARB1 PLPP5 YPEL3 FOXO1 ABAT CATSPER2 GOLGA8A KCTD12 TOX2 SH2D1A SYNE2 SLC66A3 ANXA2 ZFPM1 TBC1D2 VPS13C PCBP4 LHPP JMJD7-PLA2G4B TNIK AKR1C3 TRPV2 SLC25A30 MAMLD1 ADAM23 SLC6A8 ARHGAP23 TMCC2 VPS53 APBB3 DHRS1 FXYD2 ARHGEF7 IRX1 ZNF671 GLIPR1 CREB3L2 QTRT1 LAX1 FCHO2 METTL4 CCNI2 OGN KLHL29 MOB3C GRAMD1C PLCB1 ZDHHC8 PTEN IL26 LONRF3 NLRP1 HYKK HHAT REEP2 HEXIM2 CD53 GLB1L2 C11orf65 GOLM1 STARD9 MAN2C1 TRO ABCC5 CD38 CSRP2 RNF213 MST1 ARHGAP27 SMIM29 SLC41A2 H2AC17 SLC22A23 GRHL1 KLF16 TRAPPC2 CACNA2D4 MEIS1 BBX SLC30A4 PLPP3 STXBP5L SQOR PDE4D SMPD1 TMEM106A TM4SF19 TPST1 UBE4A NMNAT1 IKZF2 SRGAP1 SNPH QSOX1 ARG2 FLYWCH1 ZNF211 SLIT1 AUTS2 SBF2 GRIP1 SP140L EID2B AIF1 FOXN3 RNF216 SEC31B SLC29A1 IFI27L1 HMGA1 S1PR3 KLF3 SOCS1 ADAMTS17 ALCAM SLC16A6 PNPLA7 STRA6 LY96 PRKAR1B PRUNE2 SAMD12 SLC2A11 TRANK1 MAPT SAMD9L IPCEF1 RORB PLXNB1 MICAL1 TTLL7 OSBPL3 AHI1 SMARCD3 TMEM59L FLT3LG PTPRE PTPRD LRRC1 TSPOAP1 IFNGR1 TRIM66 PPP1R16B H3C10 NAAA ARHGAP26 CAPS SIL1 LTB IL10RA MAFK CLCN5 DENND2C TP53I13 RUFY3 GLI3 TSGA10 SNX29 CAST IL32 SCPEP1 CHRNA3 EPHX2 MBD5 LARP6 LOXL3 IL4R PHF11 RTN3 RAB15 GFOD1 BMP10 ATP2B4 ZNF345 TULP4 ZNF787 NXF3 IL27RA ID2 DGKA DISC1 RABGAP1L TEX14 SYNE1 ITM2C FAM171B NUDT13 TMT1A GPCPD1 CHN2 CAPRIN2 FBRS RNFT1 NTNG2 MXRA7 TRAF5 SLC7A5 ACVR1 SMARCA2 CASK S100A11 ARHGAP10 GCC2 CTSH GPR65 SRP9 DBN1 PLXNC1 BCAS3 PLEKHM3 MAZ HK2 RAB30 ALS2 DZIP3 DOCK4 ACBD4 PROSER3 SUSD6 GAA CEMIP2 FRMD4A CPNE2 GPRASP1 GAD1 MOV10 WIPI1 CD1A HDAC7 TTC7B SAT2 ZNF540 ARL15 GFI1 RNF125 CTH KLHL3 SERAC1 TTC39C RIGI CTBS MPZL2 SIDT1 PLXDC1 PHACTR2 SATB1 DENND5B GAB3 DGAT1 HMGA2 PITPNC1 PPFIBP1 PPEF1 PRKCE STAT2 RGS16 SLA TMEM175 SPIRE1 PCSK5 TBCD RASSF5 CFAP70 P2RX4 ST3GAL1 AEBP1 ZNF585A PEAK1 HSPA8 RASSF2
Column: srep36111-s5.xls-8B_overlap_genesymbols-mrna_overlap_24h
Caption: Supplementary Information

Genes (376): MVD HLA-DQA1 FAS BANK1 GABARAPL2 SCD RASSF8 TEKT3 EIPR1 SLC7A1 SNRNP40 NDST1 IPPK EDEM3 RPS14 HLA-DQB1 CDC42 SRSF11 CEP19 PSMF1 KRAS ATP11A UBAC2 FAM120AOS ATP5IF1 HADH MYL12A ERICH2 CTAGE1 RGS9 TIGD7 CREG1 MLLT6 SLC38A4 VPS9D1 RGS4 CCR7 ZNF276 TRDMT1 ITGB7 MUC3A C16orf95 ZNF263 NACC2 CHST6 GLDN ZNF740 RAMAC LMBR1 KMT2E LMNB1 ATF3 CHRNA5 RPTN COX10 BIRC2 H4C6 VGF HSPA13 DYNC2I2 SLC5A2 H3C8 SRSF1 FAHD1 RCAN3 PHF20L1 HOXA2 CYP2U1 MYC ANKRD22 RCC1 GOSR2 HECW1 SELENON TNS4 ANKRD42 CD58 SLC45A1 TSKU FBXO31 ABLIM2 SESN2 BTBD1 TMSB4X HHIP NRROS TBC1D19 ZBTB20 HLA-DRB1 METAP1 NDUFS8 ZNF850 ZBTB18 BOP1 ANKRD60 DFFA FAM13A ALDH3B1 RNF125 RIPOR2 VEPH1 PNCK ST3GAL6 WAPL PRDM13 VPS51 VPS29 CTU2 PHB1 SLC52A2 PTPN12 LTBP3 GZF1 TULP4 HRNR ARRDC3 ZNF567 CNOT6 MMEL1 TMEM178A ADA2 RPRML BEAN1 LRIG2 DDHD1 CSRP1 MRPS6 PDHA1 CIMIP1 CD82 GUCY1A2 NCOA5 DMRTB1 SLC39A8 STIM1 C20orf202 CRYBA4 HOXA3 WDR53 ANKRD13C PTX3 MMP9 TMEM63A FBXL19 HS3ST3A1 CHADL NIPAL3 SNAI3 H2BC9 SAMSN1 MCF2L USP45 BNIP1 ING5 SDCBP2 CYP19A1 L3MBTL2 RNF26 DNAJC3 ARTN RCSD1 FOXD3 NDFIP2 PSMA4 RHOG STX17 ZNF461 KCTD1 ZNF80 SLA2 CHKA IL17C H3C7 CBFA2T3 RSRP1 SET SLC25A51 VPS13B BCAT1 SLC12A5 ZNF486 SPRING1 CSAD TGIF2 MUC12 TRAPPC8 CDKN3 SPRY1 SLC6A9 HS3ST3B1 RESF1 MPZL1 DR1 FBXO45 GPR183 FAU FCF1 EXT1 NGFR DGAT1 TFAP2E PAQR3 STK3 ZFP69 AKT3 FABP3 GJA9 CCDC18 SLC16A1 CD9 NRF1 PTS MEFV ARL5B UNC93B1 CDRT15 CD53 ACTN1 CCNC SAMD11 TRAM2 ZNRD2 MTFR1L C1orf21 TMEM170A S100P MAP4K3 ZNF677 ZC3H7B PLAC1 MRPL49 EP300 TMEM123 BMP10 NAPB TNFRSF14 OGFRL1 STAMBPL1 BMP2K SERINC2 RD3 PLA2G2C RUSF1 C15orf40 MUC17 RBM26 AREL1 MYL12B MYCBP SLC25A45 LRIF1 IPO13 ZNF106 RNF166 NRXN2 RPL37A MED30 MYL9 ZCCHC17 CAPN3 NSUN6 RSBN1L TRAPPC9 RHD CDK6 IGFALS CHST2 FAM120A WDR89 TBX18 TMEM44 MMP7 CTF1 KANSL1 AKAP1 GPT2 GFPT2 VEZF1 CBL CELA3A GSDMC MRPS9 SHB EXO5 LEF1 POU5F1B FAM216A TIGIT NUF2 DYNLL2 CLSPN MTURN TMEM18 ACOX3 THUMPD2 HSF1 STARD3NL RMI2 HDHD5 ABCA1 CDC27 NIPSNAP3B TMEM74B CHRNA3 TMEM87A ADH5 DLGAP4 ARHGAP28 AHSP IGFBP4 GNA13 TAOK1 NETO2 SPSB3 ZNHIT2 RRAGC SLC9A9 RGS5 ANKRD26 DTYMK SLC38A2 SCYL1 CRYBA1 RNF138 C1QTNF5 DNAJC8 PAPSS1 ABI1 MNX1 DCBLD2 PCF11 GAD1 GPN3 SMKR1 SGMS2 VIM TRAF5 SMARCAL1 TM7SF2 COA1 SNED1 SLC22A12 NAP1L4 CDK10 YLPM1 NUBP2 CARS2 ING1 DNAJA2 TMCO1 STPG1 CCT3 EPHX1 UBXN10 CENPP FANCA RHBDL2 DLK1 ZNF665 HOXA1 TMEM71 LINGO1 HES5 ATXN2L STIM2 TMEM250 GANC CATSPERH TCF20 ACTA2 TSTD3P FAM9C HAND2 NR4A3 PHKA2 CCNQ
Column: srep36111-s7.xls-11A_all_pairs_tad-hgnc_symbol
Caption: Supplementary Information

Genes (96): KMT2E HLA-DRB1 AKT3 RCC1 IGFBP4 SRSF1 RNF125 PDHA1 DNAJC8 VIM LEF1 SCD PLA2G2C HSF1 FAU MRPS9 ZCCHC17 GPT2 FABP3 DNAJA2 GABARAPL2 BMP2K CCR7 CCNC STIM1 TCF20 MMP7 EDEM3 MYL9 STARD3NL HLA-DQA1 NRF1 C1QTNF5 GOSR2 CHST2 TRAF5 CHADL NIPSNAP3B MYC CHST6 NACC2 AHSP DR1 LMNB1 MYL12B RHOG ACTA2 ATF3 CDC42 RPTN DFFA CD9 PSMF1 GUCY1A2 PHKA2 MMP9 TMEM63A PHB1 GANC PSMA4 TAOK1 RNF26 CBL SDCBP2 HLA-DQB1 ZC3H7B CD82 CD58 TNFRSF14 ZNRD2 BIRC2 LRIF1 KRAS MYL12A TRAPPC8 HSPA13 NDUFS8 EP300 NAP1L4 CAPN3 ACTN1 FAS GPR183 BTBD1 RGS4 HADH DLGAP4 SPRY1 NDST1 CDK6 SNRNP40 ABCA1 CDK10 SET ITGB7 AKAP1
Column: srep36111-s7.xls-11B_hivlink_pairs_tad-ensembl_gene_id
Caption: Supplementary Information

Genes (101): ACTN1 BOP1 DFFA H3C8 TNFRSF14 NDUFS8 SET CHST6 STIM1 TRAF5 HADH RPTN FAS BIRC2 HLA-DQB1 ABCA1 GPR183 CD9 MYL9 C1QTNF5 DR1 RHOG MRPS9 PHB1 RCC1 MMP9 NDST1 KMT2E PSMA4 EP300 MYL12B RNF26 GOSR2 CDC42 GABARAPL2 CDK6 TRAPPC8 AKT3 DNAJA2 BMP2K DNAJC8 CBL DLGAP4 ZC3H7B H4C6 PLA2G2C H2BC9 HSPA13 SNRNP40 TCF20 LEF1 MYL12A PSMF1 TAOK1 MYC GUCY1A2 ACTA2 SDCBP2 FABP3 H3C7 PHKA2 CHST2 ZCCHC17 ATF3 KRAS SRSF1 HLA-DQA1 CD58 PDHA1 NAP1L4 CAPN3 CCNC CD82 ITGB7 EDEM3 CCR7 HLA-DRB1 LMNB1 SPRY1 IGFBP4 SCD GPT2 STARD3NL MMP7 NACC2 NIPSNAP3B LRIF1 NRF1 FAU RGS4 AHSP BTBD1 CHADL RNF125 ZNRD2 AKAP1 VIM TMEM63A HSF1 CDK10 GANC
Column: srep36111-s7.xls-11B_hivlink_pairs_tad-hgnc_symbol
Caption: Supplementary Information

Genes (23): HS3ST3B1 VGF SNX29 BMP10 TULP4 NDRG2 HLA-DQB1 TBX18 CHRNA3 TMEM44 TNFRSF14 DGAT1 VIM GPSM1 TRAF5 GAD1 CD53 KCTD1 RNF125 TMEM71 ZBTB20 ABLIM2 ARHGEF40
Column: srep36111-s7.xls-11C_DE_pairs_tad-ensembl_gene_id; srep36111-s7.xls-11C_DE_pairs_tad-hgnc_symbol
Caption: Supplementary Information

Genes (5): TRAF5 HLA-DQB1 VIM RNF125 TNFRSF14
Column: srep36111-s7.xls-11D_hivlink_DE_pairs_tad-ensembl_gene_id; srep36111-s7.xls-11D_hivlink_DE_pairs_tad-GeneSymbol; srep36111.nxml--HGNC
Caption: Supplementary Information

Paper: PMC5080576
